Gene lists read by software from the paper's tables and supplementary files (Rummagene). Names were converted to human gene symbols, whatever the organism studied; row order is not kept.

Genes (5): AXIN2, GLI3, PAX9, PLD2, WNT10A
Column: fgene-16-1572966.nxml-TABLE_3-Gene

Genes (29): ANKRD36C, CDH23, CIDEA, DNHD1, FAM185A, FAM221A, GOLGA6L2, GXYLT1, HLA-DRB5, HSP90AB1, KRI1, KRT8, LDHAL6B, MARF1, MUC12, MUC5B, MUC6, NACA2, OR4C5, OR52I2, OTOP1, PARP4, PDE4DIP, RBMXL3, RPL36, SHANK3, TAS2R43, TMEM52, WDR89
Column: Table1.xlsx-supplementary_table_1-Feature_Information; Table1.xlsx-supplementary_table_1-Unnamed_1

Paper: PMC12380783
